Source: Rummagene, which extracts columns of genes from supplementary tables. Genes are given as human symbols even where the study used another organism, and not in the table's order.

Genes (528): ABCC4, ABCG2, ABHD2, ACACA, ACKR1, ACKR3, ACSL3, ACSM1, ACSM3, ACTC1, ACTG2, ADD3, ADGRL4, ADH1B, ADRB2, AGR2, AKR1B1, AKR1C1, AKR1C2, AKR1C3, ALDH1A2, ALDH1A3, ALDH3B2, AMACR, AMD1, ANAPC5, ANGPT1, ANGPT2, ANK3, ANXA2, ANXA3, ANXA8, ANXA8L1, AOPEP, AOX1, APOBEC3G, APOC1, APOE, ARF1, ATF3, ATP1A2, ATP1B1, ATP2C1, ATP6V0E2, ATP6V1A, ATP8A1, B3GAT1, BAMBI, BDH2, BEX1, BIK, BMERB1, BMP5, BST2, BTG2, BTG3, C1orf116, C2orf72, C3, C7, CACNA1D, CADM1, CALD1, CAMKK2, CANT1, CAPG, CAV1, CAV2, CAVIN1, CCK, CCL14, CCN1, CCNG2, CD164, CD2AP, CD46, CDC14B, CDC42BPA, CDH1, CDK19, CES1, CFD, CHRDL1, CLDN3, CLDN4, CLDN5, CLDN8, CLEC3B, CLU, CNN1, COBLL1, COL13A1, COL14A1, COL2A1, COL4A6, COL9A2, COMP, COX7A1, CPM, CRABP2, CREB3L1, CRISP3, CRYAB, CSRP2, CSTA, CUX2, CXCL1, CXCL13, CXCL6, CXCR4, CYB5A, CYP3A5, CYP4B1, DAPK1, DDIT4, DEFB1, DES, DHCR24, DHRS7, DKK1, DNAJC10, DNAJC15, DOP1B, DPP4, DPT, DSC2, DST, DUSP1, DUSP5, EDNRB, EEF2, EFEMP1, EFEMP2, EFS, EGR1, EGR3, EIF2S3, EMP3, ENO1, ENPP2, ENTPD5, ENTPD6, ENTREP1, EPB41L3, EPCAM, ERBB3, ERG, ESRP1, ESRP2, F2RL1, F3, F5, FAAH, FADS1, FAM107A, FASN, FBP1, FEV, FEZ1, FGF7, FGFR2, FHL2, FKBP4, FLNC, FLRT3, FMO5, FOLH1, FOS, FOSB, FOXF1, FXYD1, FYN, G0S2, G3BP2, GABRP, GADD45B, GADD45G, GALNT3, GALNT7, GANAB, GAS1, GAS6, GATA3, GATM, GBP2, GCNT1, GDF15, GFPT1, GGT1, GGTLC1, GGTLC2, GJA1, GJB1, GLO1, GNAL, GNG11, GOLM1, GPM6B, GPR161, GPR87, GPRC5B, GREM1, GRK5, GSTM3, GSTP1, GUCY1A1, H2AC4, H2BC12, HECTD4, HEY1, HLA-DMB, HMG20B, HOMER2, HOPX, HOXB13, HOXC6, HPN, HSD11B1, HSPA2, HSPB1, HSPD1, ICA1, ICAM2, ID1, ID3, ID4, IER2, IFI16, IFITM1, IGF1, IGFBP4, IGFBP6, IGLL5, IL33, IL6ST, IMPDH2, INPP1, INSM1, IQCJ-SCHIP1, IQGAP2, ITGA7, ITGA8, ITGB4, ITM2A, JUND, KCNJ8, KCNK3, KCNMB1, KCNN4, KDELR1, KLF6, KLK2, KLK3, KPNA3, KRT13, KRT14, KRT15, KRT17, KRT18, KRT23, KRT5, KRT7, LAMA4, LAMB1, LAMB3, LCP1, LDB3, LMCD1, LMO3, LMO4, LMOD1, LOC102724197, LPAR1, LPCAT3, LPP, LRBA, LRIG1, LSAMP, LTF, LYPLA1, MAF, MAFF, MALT1, MAP1B, MAP7, MARCKSL1, MAZ, MBOAT2, MCCC2, MCL1, ME1, MEIS1, MEIS2, MIPEP, MME, MPC2, MT1H, MT1M, MT1X, MUC4, MYBPC1, MYC, MYL9, MYLK, MYO6, MYRIP, NCALD, NCAM1, NCAPD3, NDN, NECAB3, NEDD4L, NEFH, NELL2, NKX3-1, NME1, NME1-NME2, NNMT, NONO, NPTX2, NPY, NR4A1, NR4A2, NR4A3, NUMA1, ODC1, OGT, OLFM4, OPTN, OR51E2, ORM1, ORM2, P4HB, PAICS, PALLD, PARM1, PATZ1, PCDH8, PCDHA10, PCDHA11, PCDHA12, PCDHA13, PCDHA6, PCDHA8, PCDHAC1, PCDHAC2, PCP4, PCSK6, PDIA3, PDIA5, PDLIM1, PDLIM4, PDLIM5, PDPN, PENK, PICALM, PIK3R1, PKIG, PLA1A, PLA2G7, PLAGL1, PLEKHB1, PLN, PLP2, PLPP3, PLS3, PMP22, PPIB, PPM1H, PPP1R12A, PPP1R3C, PRDX4, PROCR, PRR15L, PRR16, PRR4, PRR5-ARHGAP8, PTGDS, PTGS1, PTN, PTPRC, PTPRF, PTPRN2, PTX3, PYCARD, PYCR1, QSOX1, RAB11A, RAB31, RAP1GAP, RARRES1, RARRES2, RBMS1, RBP1, RBPMS, RCAN2, REPS2, RERE, RGS10, RIPOR2, RND3, RPL29, RPS6KC1, RUSC1, S100A2, S100A4, S100A6, S100A8, S100A9, SAA1, SCGB1A1, SCRG1, SCUBE2, SDC1, SEC16A, SEL1L3, SERHL2, SERP1, SERPINA5, SERPINB1, SERPINB5, SERPINE2, SERPINF1, SERPING1, SFTPA2, SGCB, SH3BGR, SIK1, SIM2, SLC12A2, SLC14A1, SLC16A3, SLC17A5, SLC18A2, SLC19A1, SLC19A2, SLC25A6, SLC2A14, SLC2A3, SLC2A5, SLC35E2B, SLC39A6, SLC43A1, SLC4A4, SLCO3A1, SLPI, SMARCA4, SMARCD3, SMC5, SMTN, SNAI2, SNCAIP, SNX7, SORD, SOX4, SOX9, SPARCL1, SPDEF, SPINT1, SPINT2, SPOCK1, SRPX, SRSF6, SSPN, ST14, ST6GAL1, STEAP1, STEAP4, STOM, SV2B, SYNGR2, SYNJ2, TACSTD2, TBC1D4, TBX2, TCEAL2, TFF3, TFPI, TGFB1I1, TGFB3, TGFBR2, TGFBR3, THBS4, TJP1, TM7SF2, TM9SF4, TMED2, TMED3, TMEM97, TMPRSS2, TMSB15A, TMT1A, TNC, TNFSF10, TOP1, TOX3, TP63, TPD52, TPP1, TRAF4, TRIB1, TRIM27, TRIM29, TRIM36, TRPM4, TRPV6, TSPAN1, TSPAN7, TSPAN8, TUBA4A, TUBB2A, TUSC3, TUT7, UAP1, UGDH, USP9Y, UTRN, VAMP5, VWA5A, VWF, WFDC1, WFDC2, WIF1, WWC1, YWHAE, ZBTB10, ZFP36, ZNF217
Column: pone.0055207.s006.xls-table_S1-Unnamed_1
Caption: The results of our meta-analysis are shown in Figures 2A–B, and listed in the **Table S1A**  Genes differentially regulated in prostate cancer determined in a meta-analysis of published gene expression data. (XLS)  Click here for additional data file

Genes (156): ABHD2, ACADL, ACKR1, ACSL5, ACSM3, ADGRF5, AGR2, ALDH1A1, ALOX15B, AMACR, AMPD3, ANG, ANPEP, APOD, ARG2, ARHGDIB, ASPN, ATP8A2, AZGP1, BCAS1, BGN, BRINP3, C4A, C4B, CACNA1D, CCK, CD38, CDC14B, CDH11, CEACAM1, CEP15, CHN2, CHRM3, CNTNAP2, COL2A1, COL9A2, COMP, CRISP3, CXCL14, DCLK1, DUSP5, EFNB2, EFS, ENC1, ENDOD1, EPCAM, F3, F5, FABP5, FAM171A1, FAT1, GCH1, GCNT1, GGT1, GGTLC1, GGTLC2, GHR, GJB1, GNMT, GPRC5A, GREM1, GUCY1A1, GUCY1B1, HDAC9, HES1, HLA-DMB, HPGD, HPN, HSD17B11, HSD17B6, ICAM1, IMPDH2, INSM1, ITPR1, ITPR3, KCNN4, KCNS3, KHDRBS3, KRT14, LEF1, LOC102724197, LOX, LPXN, MAGED4B, MALT1, MAPK6, MARCKSL1, MICAL2, MIPEP, MME, MPPED2, MT1E, MT1F, MT1G, MT1M, MT1X, MUC1, MYO6, NAT1, NBL1, NCALD, NCAPD3, NDRG1, NETO2, NME1, NME1-NME2, NPY, ODC1, P3H2, PAICS, PARG, PDE3B, PENK, PEX10, PKP1, PLA1A, PLA2G4C, PLA2G7, PLIN2, PLPP2, POSTN, PRR16, PXDN, RAB11A, RAB27A, RAMP1, RLN1, RLN2, RRM2, SCGB1D2, SERPINA1, SERPINE1, SFRP4, SLC2A5, SLC4A4, SNCA, SOX4, SPON2, SPP1, STEAP4, SYT1, TCIM, TENM1, TFF3, TGM2, THBS2, TIAM1, TM4SF1, TMPRSS2, TMT1A, TNFAIP8, TOX3, UAP1, UGDH, WIF1, WSB2
Column: pone.0055207.s006.xls-table_S1-Unnamed_7; pone.0055207.s007.xls-table_S2-Unnamed_1

Paper: PMC3563644
